Paper: PMC9732417
Source: Rummagene, which extracts columns of genes from supplementary tables. Genes are given as human symbols even where the study used another organism, and not in the table's order.

Column: mmc6.xlsx-Up_in_males_FC_0_5-Gene_names_primary_x
Caption: differential expression analysis, accounting for treatment, to identify differences due to sex (Figure 5A) (**Data S5**)  Data S5. Sex differences, related to Figure 5
Genes (93): ABCD4 ACP5 ACTN4 ADA ADA2 ALCAM ALDH2 APIP APOE B4GALT5 BANF1 BRI3BP BSG CARS2 CAST CCR1 CD38 CD84 CD99 CISD1 CLIC2 CLN6 COA6 COMT CTSH CYP51A1 DDHD1 DDX3Y DHCR7 DOCK9 DPYD FABP3 FADS1 FBP1 FDFT1 FGR FTH1 FTL GHITM GLA GSTP1 GSTT1 HGH1 HLA-A HLA-B HMGCR HMGCS1 IRF8 ITGAL ITGAX KIAA0513 KMO LGALS8 LGMN MEAK7 MKKS MPST MSMO1 MSR1 NCF1 NCF2 NCS1 NQO2 NSFL1C PLA2G15 PLTP PLXNB2 PLXND1 POGLUT1 RGCC SASH1 SC5D SCPEP1 SDHC SFXN2 SLAMF6 SLAMF7 SLC16A3 SLC1A3 SLC43A2 SLC6A6 SLC7A7 SMPDL3A SNCA SQLE SRXN1 SSH3 TBC1D5 TDP2 TMEM106B TRPV2 TSPO TST

Column: mmc6.xlsx-Up_in_females_FC_0_5-Gene_names_primary_x
Caption: differential expression analysis, accounting for treatment, to identify differences due to sex (Figure 5A) (**Data S5**)  Data S5. Sex differences, related to Figure 5
Genes (167): AAMDC ABCA6 ACTN1 ADD1 AHSG AKAP12 ALB ALDH1A1 ANPEP ANXA3 APOD ARG2 BAG2 BAG3 BAK1 BASP1 BAZ1B C11orf98 CA2 CAPS CASKIN2 CAV1 CAVIN1 CAVIN3 CBX8 CCDC127 CCDC61 CCL2 CD14 CD200R1 CD55 CDC42EP2 CFL2 CKAP4 CNN3 COL4A2 COL6A1 CRYAB DGKQ DPYSL3 DUSP23 EGFR EHD2 EIF1AX EIF4EBP2 EMILIN2 ENAH EPHB2 EYA3 FCAR FCHSD1 FERMT2 FGF2 FHL2 FLNB FNDC3B FUCA2 GALC GALNS GFPT2 GK GNAI1 GPR84 GSDMD GSTM2 GSTT2B HACL1 HBB HDGFL3 HSPA2 IL3RA ITGA1 KIF3B KRT18 KRT7 KRT8 LAP3 LIG1 LMBRD1 LMCD1 LMO7 LPAR5 MIF MINDY1 MMAB MRC1 MYH10 MYO1B MYO1C MYO1D NAGLU NCKAP1 NDRG1 NEXN NNMT NPL NQO1 NR4A3 NUDT2 P4HA2 PAGE4 PALLD PDLIM1 PDLIM2 PDLIM7 PFKM PON2 PPFIA3 PPL PRKCA PSMB6 PTGR1 PTPN9 PUDP PVALB PYGB QPRT RAB23 RBP1 RCN1 RELL1 RPL17-C18orf32 RPL35 RPL37 RPS26 S100A1 S100A13 S100A16 S100P SAMSN1 SCRN2 SELENBP1 SELENOW SEPTIN8 SERPINA1 SERPINB2 SERPINB9 SERPINE2 SERPINH1 SH3PXD2A SLCO2B1 SORBS2 SPINT2 SPTAN1 SPTBN1 SUSD6 SYNPO2 TAGLN TAGLN2 TAGLN3 TAPBPL TGFB1I1 TGFBI TGM2 THBS1 TNFAIP6 TNFSF13 TPM1 TPM2 TPPP3 TTC9C UAP1 UGDH VCL VNN2 VTA1 XAF1

Column: mmc3.xlsx-UP_FC_0_5-Gene_names_primary_x
Caption: LPS-treated HBCs compared with NT, with 176 being increased and 138 decreased (Figure 2A) (**Data S2**)  Data S2. LPS-NT, related to Figure 2
Genes (170): ACOD1 ACSL1 ACSL4 ADSS2 ALAS1 ALDH1A2 ANKRD12 ANPEP ANXA3 AQP9 ATP13A3 BACH1 BATF CASP4 CCDC32 CCL2 CCL20 CCL3 CCL4 CCR7 CD274 CD300E CD38 CD48 CD55 CD82 CD93 CEBPB CEBPD CEMIP2 CKB COXFA4L3 CXCL1 CXCL3 CXCL5 CXCL8 CYP1B1 DCUN1D3 DDX21 DMD DNAJB9 DSE DYSF EAF1 EBI3 EHD1 EIF1B ELL ELOVL7 EMILIN2 ENPP2 ETS2 FAM177A1 FBXO6 FCAR FCGR2A FNDC3B FOSL2 FPR2 GCH1 GFPT2 GPR84 GXYLT1 HCAR3 HCK HELZ2 HK2 IDO1 IFRD1 IL1A IL1B IL1RN IL36G IL6 IRAK2 ISG15 ISG20 ITGB3 ITGB8 ITPRIP IVNS1ABP JAK3 JUN JUNB JUND LAIR1 LAPTM5 LIMK2 LRRC25 MAFB MAFF MAP1LC3A MCEMP1 METTL9 MICALL1 MMP14 MT1E MT1F MT1M MT2A MTF1 MTHFD2 MYO1G NAMPT NECTIN2 NFKB2 NFKBIZ NNMT NOPCHAP1 NOSIP OASL OTUD5 P4HA2 PANX1 PFKFB3 PLAUR PLIN2 PLP2 PRIM2 PTGS2 PTPN2 RC3H1 RGCC RIC1 RIPK2 RND3 RNF144B RNF149 RNF19B RUNX1 S100A8 S100A9 SAMSN1 SCARF1 SDC2 SERPINB2 SERPINB8 SIGLEC14 SIGLEC5 SLAMF1 SLAMF7 SLC11A1 SLC38A2 SLC39A8 SLC7A5 SLCO4A1 SRC SRGN STAT4 STOM SUSD6 SYNE2 TGIF1 TIMP1 TLE1 TNF TNFAIP6 TNFRSF1B TNIP1 TNIP3 TP53BP2 TRAF1 TRIP10 TXNIP UGCG UPP1 WNT5A YRDC ZFP36 ZFP36L1

Column: mmc3.xlsx-DOWN_FC_0_5-Gene_names_primary_x
Caption: LPS-treated HBCs compared with NT, with 176 being increased and 138 decreased (Figure 2A) (**Data S2**)  Data S2. LPS-NT, related to Figure 2
Genes (129): A2M ABCB6 ACP5 ADA2 ADI1 AHNAK ALDH2 AOAH APOE BLNK C2 CAPG CCDC28A CCR1 CD109 CD209 CD302 CD36 CD4 CD46 CD59 CD68 CD84 CD9 CD99 COLEC12 COQ8A COXFA4 CRYBG1 CSF2RA CTSA CTSD CTSK CTSZ CYP27A1 EEF2K EPB41 EVI2B FADS1 FADS2 FCGR3A FLI1 FOLR2 FUCA1 GASK1B GGA2 GIMAP2 GM2A GRK3 GRN HAVCR2 HFE HLA-B HLA-DMA HSD17B14 ICOSLG IGSF6 IRAK4 IRF2BP2 IRF5 IRF8 ITGAL ITGAM ITGB2 ITGB5 ITM2B ITPR1 JAK2 KIAA0513 LGMN LILRB5 LIPA LRP1 LY75 LY96 LYZ MAN2B1 MANBA MGLL MILR1 MINK1 MPEG1 MPP1 MRC1 MSR1 MVK NAGK NCF1 NPC2 NUDT1 PECAM1 PLA2G15 PLBD2 PLD3 PLTP PLXNA1 PLXNB2 PLXND1 RAB42 RASA4 RGL1 RNF130 RPS6KA5 S100A4 S100A6 SCPEP1 SERPING1 SLAMF6 SLAMF8 SLC15A3 SLC1A3 SLC36A1 SLC37A2 SLCO2B1 SMAD2 SORBS3 SORT1 ST6GAL1 TGFBI TGOLN2 TMEM176B TMEM50B TMEM51 TOR3A TRAPPC6A VSIG4 VSIR ZFP36L2 ZNF385A
